Paper: PMC7215584
Source: Rummagene, which extracts columns of genes from supplementary tables. Genes are given as human symbols even where the study used another organism, and not in the table's order.

Column: ijms-21-02855.nxml--Predicted_Target
Caption: 75 (out of 368) predicted pairs are consistent with already published experimental data [50,51,52]. **Table 1**  Experimental validation of predicted drug–target interactionsHTR1FFGFR4DRD3ADRA2CHRH1CHRM5PDGFRAHTR1AHTR2ADRD1HTR2CHRH2FGFR2FLT3
Genes (14): ADRA2C, CHRM5, DRD1, DRD3, FGFR2, FGFR4, FLT3, HRH1, HRH2, HTR1A, HTR1F, HTR2A, HTR2C, PDGFRA
